Paper: PMC5762356 (part 2 of 2)
Gene lists read by software from the paper's tables and supplementary files (Rummagene). Names were converted to human gene symbols, whatever the organism studied; row order is not kept.

Column: oncotarget-08-111742-s002.xlsx-Sheet1-Unnamed_1
Caption: and 13563 ceRNA pairs (82 lncRNA-mRNA ceRNA pairs, 13481 mRNA-mRNA ceRNA pairs. Figure 1A, **Supplementary Table 1**)
Genes (1165): ABHD18, ACAP2, ACOX1, ACTB, ADAMTS9, ADH1B, AFF4, AKAP10, AKAP11, AKAP13, ALDH6A1, ANKIB1, ANKRD13C, ANKRD17, ANXA5, AP1G1, AP1S2, APC, APP, AQR, ARFGEF3, ARHGEF39, ARID4B, ARPP19, ARSJ, ASCC3, ASH1L, ASPM, ATAD2, ATAT1, ATF2, ATF7IP, ATOX1, ATP13A3, ATP2A2, ATP6V1A, ATRX, ATXN1, ATXN1L, ATXN7, AUNIP, AURKA, AURKB, AVL9, B4GALT7, BACE1, BACH1, BACH2, BARD1, BAZ2A, BBX, BCOR, BIRC6, BLM, BLTP1, BLTP3B, BMAL2, BMI1, BMP2K, BMPR2, BNC2, BORA, BPTF, BRCA1, BRCA2, BRI3BP, BRIP1, BRMS1L, BROX, BSG, BTBD7, BTG2, BTLA, BTN3A3, BUB1B, C2orf69, C3, C5AR2, CALHM5, CALU, CAMK2A, CANX, CAPRIN1, CAPZA2, CARNMT1, CASD1, CAV1, CAV2, CAVIN1, CBX1, CBX2, CCDC186, CCDC30, CCDC47, CCDC50, CCDC77, CCDC80, CCL11, CCN1, CCN2, CCN4, CCNA2, CCNB1, CCND2, CCNE1, CCNE2, CCNF, CCNQ, CCNT1, CCNT2, CCSAP, CD109, CD180, CD200R1, CD226, CD28, CD4, CD40LG, CD59, CDC20, CDC25A, CDC27, CDC5L, CDC6, CDC7, CDC73, CDCA4, CDCA7, CDH2, CDK1, CDK12, CDK6, CDKN3, CDT1, CDV3, CELF1, CELF2, CENPA, CENPF, CENPL, CENPQ, CEP128, CEP135, CEP55, CEP72, CEP97, CERCAM, CFL2, CHAF1A, CHAF1B, CHCHD5, CHD9, CHEK1, CHRDL1, CHST15, CHSY1, CINP, CIT, CKAP2L, CKAP5, CLEC14A, CLEC4D, CLIC4, CLOCK, CLSPN, CLTC, CMKLR1, COL12A1, COL3A1, COL4A1, COL4A2, COL5A1, COL5A2, COL8A1, COPB2, COX6B1, CPAP, CREB1, CREBRF, CRISPLD2, CRLF3, CRTAP, CSDC2, CSDE1, CSF1, CSMD2, CSTF2, CTDSP2, CUL5, CXCL12, CYB5A, CYBB, CYBRD1, CYGB, CYLD, CYP20A1, DAAM2, DAPK1, DBF4, DCAF17, DCAF7, DCK, DCUN1D1, DDI2, DDX21, DDX3X, DDX52, DDX6, DEGS1, DENND5B, DEPDC1, DEPDC1B, DHX33, DHX36, DHX40, DIAPH1, DLGAP5, DMD, DNAJB14, DNAJB4, DNAJB5, DNAJB9, DNAJC9, DNMT1, DOK6, DONSON, DPP8, DSC2, DSN1, DTL, E2F1, E2F2, E2F7, EBI3, ECT2, EEA1, EEF1A1, EEF2, EFTUD2, EGFR, EGR3, EHD2, EIF2S1, EIF3L, EIF4A3, EIF4B, EIF4G2, EIF4H, EIF5A2, EMC6, EMSY, ENAH, ENTPD1, EP300, EPG5, EPS8, ERBB2, ERBB3, ERBIN, ERC1, ERCC4, ERCC6L, ERCC6L2, ERN1, ESCO2, ESF1, ESPL1, ETF1, ETV3, EVI2A, EXOC5, EXT1, EZH2, F2RL2, F3, FAF2, FAM13A, FAM168A, FAM217B, FAM91A1, FANCC, FANCI, FAS, FBN1, FBXO45, FBXO5, FBXW2, FCF1, FCRL4, FEN1, FGF14, FGFR1, FIRRM, FKBP14, FLNA, FMNL2, FNBP1, FNBP1L, FNIP2, FOS, FOXO3, FOXQ1, FPR1, FRRS1, FSCN1, FSTL1, FUBP1, FYTTD1, G2E3, G3BP1, G3BP2, GALNT10, GALNT17, GAPVD1, GAS2L3, GATA6, GEMIN8, GEN1, GFPT2, GGA1, GIMAP6, GIMAP7, GINS2, GINS4, GLI2, GLP2R, GNB4, GOLGA4, GOLIM4, GPATCH11, GPATCH8, GPSM2, GPX1, GREM1, GSK3B, GSN, GSR, GSTCD, GSTM5, GTF2A1, GTF2H3, GTF2IRD2, GTF3C4, GULP1, GXYLT2, H2AX, H2AZ1, H2BC11, HACD2, HACE1, HAND2, HAS2, HASPIN, HAUS8, HAVCR2, HBEGF, HBP1, HDGF, HECTD1, HELLS, HEPHL1, HEYL, HIC1, HIF1A, HIP1, HIPK1, HIPK3, HIVEP1, HJURP, HLA-DRB1, HLA-DRB5, HMGA2, HMGB2, HMGB3, HMGXB4, HNRNPA2B1, HNRNPM, HNRNPR, HNRNPU, HOMER1, HOXB3, HPSE, HRAS, HSPA13, HSPA4L, HSPA8, HSPA9, HUWE1, IARS1, ICAM1, IER3, IFT56, IGF1, IGF2R, IL21R, IL2RA, IL6, IL7R, IMPDH2, INCENP, INIP, INMT, INO80D, IPO9, IRAK1, IREB2, ISLR2, ITGA1, ITGA11, ITGA2, ITGB3, ITGBL1, ITPRID2, ITPRIP, JADE3, JAK1, JAK2, JAM2, JAZF1, JMY, JPH2, JUN, KANK2, KAT6A, KAT7, KATNAL1, KCNC4, KCNE4, KCNK3, KCNMB1, KCTD20, KIAA1191, KIAA1614, KIF11, KIF14, KIF15, KIF1B, KIF20A, KIF23, KIF24, KIF2A, KIFC2, KIRREL1, KLF10, KLF13, KLF17, KLF9, KLHDC10, KLHL20, KLHL23, KLHL24, KLHL27, KLHL28, KLHL8, KLRD1, KMT2A, KMT2C, KMT2E, KNL1, KNSTRN, KPNA1, KPNA2, KPNB1, LAMP2, LAT2, LATS1, LAX1, LCOR, LEPROT, LIF, LILRA2, LILRB1, LILRB2, LIMS1, LIMS2, LIN52, LIX1L, LMAN2, LMBRD2, LMNB1, LMNB2, LMTK2, LNPEP, LNPK, LOX, LPAR2, LRCH3, LRIG2, LRP8, LRRC2, LRRC27, LRRC40, LUC7L, LYN, LYSMD3, LYZ, MACF1, MAD2L1, MAGI3, MAN1A2, MAN2A1, MAP3K2, MAP3K3, MAPK1, MAPK14, MAPK8, MAPK9, MAPRE2, MASTL, MATR3, MBD3, MBNL3, MCAM, MCC, MCL1, MCM10, MCM3, MCM4, MCM5, MCM6, MCM7, MCM8, MCRIP2, MED16, MEF2A, MEF2C, MEF2D, MELK, MFAP3, MFAP5, MFHAS1, MFN1, MFN2, MFRP, MIB1, MIDEAS, MIER1, MIGA1, MINDY2, MIS18BP1, MKI67, MKX, MLXIP, MMGT1, MMP16, MMP2, MMS22L, MMUT, MOB3C, MPEG1, MRGPRF, MRO, MRPL34, MRPL52, MRTFB, MSH2, MSH6, MT2A, MTF1, MTHFD1, MTMR12, MTOR, MXI1, MXRA7, MYADM, MYC, MYH11, MYLIP, MYO1F, MYO5A, MYO9A, MYOCD, MYOZ3, N4BP2, NAA10, NAA50, NACA, NACC2, NADSYN1, NAMPT, NARF, NASP, NBPF10, NCAPD2, NCAPG, NCAPH, NCBP1, NCKAP1, NCOA2, NCOA4, NCOR1, NCOR2, NDUFA7, NDUFS5, NECAB1, NEDD1, NEGR1, NEK7, NEK8, NF1, NFE2L1, NFE2L2, NFIC, NFIX, NFKB1, NGFR, NHLRC2, NIBAN1, NIN, NLRC3, NNMT, NONO, NOTCH2, NPAT, NPR1, NR2C2, NR2F6, NR3C1, NRAS, NSD2, NSUN3, NTN1, NUF2, NUFIP2, NUMB, NUP155, NUP205, NUP58, NUP98, OIP5, OLFML2A, OMD, ORC1, ORC6, OSBPL8, OSMR, OSTM1, OTUD4, P2RY1, P3H1, PAFAH1B2, PAICS, PAK2, PALLD, PALM2AKAP2, PALS1, PANK3, PAPOLG, PAPPA, PAPSS2, PARK7, PARP1, PATL1, PBRM1, PCLAF, PCMT1, PCNA, PCNX1, PDCD10, PDGFB, PDGFRA, PDGFRB, PDLIM3, PDP2, PDPK1, PDRG1, PEBP1, PELO, PI4K2B, PIK3AP1, PIK3C2A, PIK3CA, PIK3R1, PIN1, PIP4K2A, PKMYT1, PLAU, PLEKHA6, PLEKHO1, PLEKHO2, PLK1, PLP1, PLS3, PLXNA4, PLXNC1, PLXND1, PMEPA1, PMP22, PNMA2, PNMA8A, PNRC1, POC1A, POLA1, POLA2, POLD1, POLE3, POLQ, POLR2A, POLR3A, POPDC1, POPDC2, PPAN, PPARG, PPAT, PPM1D, PPM1H, PPP1CA, PPP1R12B, PPP1R16B, PPP2R5E, PPP3R1, PPP4R2, PPTC7, PRDM1, PRDM10, PRICKLE1, PRIM1, PRIM2, PRKCD, PRNP, PRPF4, PRPF8, PRR11, PRRC2B, PRRX1, PRSS23, PSMC3IP, PSMD2, PSRC1, PTAR1, PTBP1, PTDSS2, PTGES2, PTGFRN, PTGS1, PTP4A1, PTPN11, PTPRD, PTPRJ, PURA, PXK, PYHIN1, RAB11B, RAB11FIP2, RAB3GAP1, RACGAP1, RACK1, RAD21, RAD51, RAD54L2, RALGAPB, RAN, RANBP1, RAP2C, RASA1, RASA2, RASAL2, RASEF, RBBP4, RBBP5, RBL1, RBM12B, RBM41, RBM43, RBMS2, RC3H1, RCAN2, RCC1, RCOR1, RECK, RECQL, REEP1, REEP3, REL, REST, REV3L, REXO1, RFC2, RFC4, RFTN2, RFWD3, RFXANK, RGS4, RHOC, RICTOR, RIF1, RLF, RLIM, RMI1, RND3, RNF111, RNF115, RNF138, RNF145, RNF168, RNF19B, RNF6, ROCK1, ROCK2, ROMO1, RPL13A, RPL14, RPL15, RPL17, RPL18A, RPL19, RPL22, RPL24, RPL26, RPL27A, RPL28, RPL29, RPL3, RPL30, RPL31, RPL35, RPL35A, RPL36, RPL37A, RPL4, RPL5, RPL7, RPL7A, RPLP0, RPLP1, RPS10, RPS12, RPS14, RPS15, RPS17, RPS19, RPS2, RPS23, RPS24, RPS27A, RPS29, RPS3, RPS3A, RPS4X, RPS5, RPS6KA5, RPS8, RPS9, RPSA, RPSA2, RRAD, RRAGC, RREB1, RRM2, RSBN1L, RSF1, RSRC1, RUNX1T1, RUNX3, S100PBP, SACK1D, SACK1H, SACS, SAMD4A, SAMD8, SAMD9L, SAMHD1, SANBR, SASS6, SBNO1, SCAF11, SCRG1, SDE2, SEC23A, SEC23B, SEC23IP, SEC24A, SECISBP2L, SEMA3F, SEMA5A, SEMA7A, SENP1, SERF2, SERINC1, SERPINE1, SERPING1, SERPINH1, SF3A1, SGCD, SGIP1, SGO1, SGO2, SGPL1, SGTB, SH2B3, SH3BP5, SH3TC2, SHCBP1, SIGLEC10, SIGLEC9, SIKE1, SIN3A, SIRPB2, SIRT1, SIRT7, SIT1, SKA1, SKIC3, SKIL, SLAIN2, SLBP, SLC16A1, SLC19A3, SLC24A4, SLC25A46, SLC25A5, SLC2A14, SLC2A3, SLC30A6, SLC31A1, SLC35A5, SLC35E2B, SLC38A1, SLC38A7, SLC39A14, SLCO1B3, SMAD1, SMAD5, SMAD6, SMARCAD1, SMC1A, SMC2, SMC3, SMC4, SMCHD1, SMCR8, SMG1, SNAI1, SNAI2, SNAP47, SNCG, SNRPD1, SNX22, SOAT1, SOCS1, SOCS3, SOCS7, SOD2, SON, SOS1, SOS2, SP1, SP4, SPAG9, SPARC, SPC24, SPEN, SPN, SPTLC2, SRM, SRPK2, SRRM2, SSR3, SSRP1, SSTR3, ST3GAL2, STAG1, STARD8, STAT3, STAT5A, STEEP1, STIL, STK11, STK17B, STMN1, STRN, STRN3, STYX, SUGP1, SURF4, SUSD6, SV2B, SYNC, SYNE2, SYNJ2, SYNM, TACC3, TAF1, TAF13, TAGLN, TAOK1, TARDBP, TASOR2, TBCCD1, TBPL1, TCF12, TCF3, TCF4, TERF1, TET2, TET3, TEX30, TFDP1, TGFB1, TGFBR2, TGFBR3, TGFBRAP1, THBS1, THEM6, THSD7A, TICRR, TIGIT, TIMM10, TIMP2, TIMP3, TIPIN, TK1, TLL1, TLN1, TLR2, TM9SF2, TMEM100, TMEM106C, TMEM131L, TMF1, TMOD3, TMPO, TNFRSF21, TNFSF4, TNIP3, TNKS2, TNPO1, TNPO3, TNRC6B, TOP1, TOP2A, TOP2B, TOPBP1, TOR1AIP2, TPT1, TRA2B, TRAIP, TRAK1, TRAM2, TRIM23, TRIM44, TRIO, TRIP12, TRIP13, TROAP, TRPS1, TRRAP, TSC22D3, TSLIG3B, TSPAN2, TTK, TUBA1A, TUBA1B, TUBB, TWIST1, TXN2, TXNDC16, TYMS, UBD, UBE2C, UBE2W, UBE3C, UBN2, UBR1, UBR5, UBXN4, UBXN7, UCK2, UCP2, UGCG, UGT2B28, UHMK1, UHRF1, UNC5C, USF3, USHBP1, USP1, USP12, USP14, USP16, USP25, USP32, USP37, USP9X, UTP20, VCAM1, VENTX, VHL, VIM, VPS13C, VPS13D, VPS50, WAC, WDR13, WDR31, WDR53, WDR62, WDR76, WIPF2, WNK1, WRN, WWTR1, XPO1, XPOT, XRCC2, XRCC3, XRN1, YIPF6, YME1L1, YTHDC1, YWHAZ, ZC3H11A, ZC3HAV1, ZCCHC24, ZDHHC20, ZDHHC21, ZFHX4, ZFP14, ZFP36L1, ZFP91, ZFX, ZKSCAN1, ZMYM1, ZMYND11, ZNF101, ZNF106, ZNF136, ZNF148, ZNF217, ZNF224, ZNF236, ZNF281, ZNF367, ZNF426, ZNF43, ZNF443, ZNF444, ZNF445, ZNF446, ZNF460, ZNF532, ZNF551, ZNF581, ZNF609, ZNF611, ZNF623, ZNF641, ZNF644, ZNF652, ZNF678, ZNF682, ZNF695, ZNF738, ZNF770, ZNF776, ZNF791, ZNF799, ZNF800, ZNF81, ZNF813, ZNF827, ZNF84, ZNFX1, ZSCAN29, ZWINT

Column: oncotarget-08-111742-s005.xlsx-Sheet1-Supplementary_Table_4_Cox_regression_coefficient_table_for_each_gene_of_modules_identified_by_Cfinder
Caption: We obtained 37 modules from AgeingCeNet using CFinder software with threshold K-clique > 10 (**Supplementary Table 4**)
Genes (210): ACAP2, ACTR2, ADAM17, ADAMTS4, AFF4, AKAP11, ANKIB1, ARHGAP11A, ARSJ, ASH1L, ASPM, ATAD2, ATAD5, ATP2A2, AVL9, B4GALT7, BACH1, BBX, BLM, BORA, BPTF, BRCA1, BRI3BP, BROX, BUB1B, CALHM5, CARNMT1, CCN2, CCN4, CCNE2, CCNT1, CD180, CDC20, CDC25A, CDCA4, CDK1, CENPL, CENPQ, CEP128, CEP55, CEP72, CEP97, CFL2, CHAF1B, CHD9, CHEK1, CHST15, CIT, CKAP2L, CLIC4, CLOCK, CLSPN, COX6B1, CREBRF, CXCL12, DCUN1D1, DDI2, DEPDC1, DNAJB14, DNAJB4, DNAJC9, DPP8, DSN1, DTL, E2F1, E2F2, E2F7, ECT2, EMSY, ERN1, EVI2A, FAM168A, FBXO5, FEN1, FIRRM, GINS4, GSTCD, GTF2H3, HACD2, HASPIN, HMGB2, HNRNPR, ICAM1, IREB2, KATNAL1, KIF15, KIF23, KLF10, KLHDC10, KLHL20, KLHL23, KLHL27, KLHL28, KPNA2, LEPROT, LILRB2, LMNB1, LMNB2, LPAR2, LYSMD3, MAD2L1, MAP3K2, MAPK1, MAPK8, MASTL, MBNL3, MCM10, MCM4, MCM6, MCM7, MELK, MFN1, MIB1, MIDEAS, MKI67, MLXIP, MSH6, MYADM, N4BP2, NCAPD2, NCAPH, NCKAP1, NHLRC2, NIBAN1, NPAT, NR2C2, NR2F6, NSD2, ORC1, OTUD4, PAPPA, PCLAF, PDPK1, PKMYT1, POLQ, PPAT, PPTC7, PRIM1, PRR11, PSMC3IP, PSRC1, PXK, RACGAP1, RAD51, RBM12B, RBM41, REST, RFC4, RFXANK, RIF1, RMI1, RNF168, ROCK2, RPL14, RPL28, RPL36, RPS6KA5, RRM2, SACK1D, SACS, SAMD8, SBNO1, SDE2, SEC23A, SEC24A, SENP1, SERF2, SERINC1, SGIP1, SGTB, SKA1, SLAIN2, SLC25A46, SLC30A6, SMC4, SOCS7, SP4, SPC24, STIL, SUSD6, TAF13, TAOK1, TEX30, TICRR, TM9SF2, TMOD3, TMPO, TNFSF4, TNKS2, TNPO3, TNRC6B, TOR1AIP2, TRIP13, TTK, TWIST1, UBE2C, UGCG, USP14, USP16, USP32, VENTX, VPS13C, VPS50, WIPF2, YIPF6, ZDHHC20, ZMYM1, ZNF367, ZNF426, ZNF800

Column: oncotarget-08-111742-s007.xlsx-K11M14-Supplementary_Table_6_K11M14_and_K13M4_ceRNA_pairs_and_related_miRNA_list
Caption: identified two modules that had significant prognostic ability both in training and test set (**Supplementary Table 6**)
Genes (11): AFF4, ATP2A2, DCUN1D1, KLHDC10, MAPK8, MIB1, N4BP2, OTUD4, PPTC7, ROCK2, SEC24A

Column: oncotarget-08-111742-s007.xlsx-K11M14-Unnamed_1
Caption: identified two modules that had significant prognostic ability both in training and test set (**Supplementary Table 6**)
Genes (11): ATP2A2, DCUN1D1, KLHDC10, MAPK8, MIB1, N4BP2, OTUD4, PPTC7, ROCK2, SEC24A, ZDHHC20

Column: oncotarget-08-111742-s007.xlsx-K13M4-Table_S6_K11M14_and_K13M4_ceRNA_pairs_and_related_miRNA_list
Caption: identified two modules that had significant prognostic ability both in training and test set (**Supplementary Table 6**)
Genes (14): ACAP2, ANKIB1, CEP97, CLOCK, DDI2, KLHL20, NR2C2, PDPK1, REST, RFXANK, UGCG, VPS13C, WIPF2, ZDHHC20

Column: oncotarget-08-111742-s007.xlsx-K13M4-Unnamed_1
Caption: identified two modules that had significant prognostic ability both in training and test set (**Supplementary Table 6**)
Genes (15): ACAP2, ANKIB1, CEP97, CLOCK, DDI2, KLHL20, NR2C2, PDPK1, REST, RFXANK, UGCG, VPS13C, WIPF2, ZDHHC20, ZNF800
